Paper: PMC5128713
Gene lists read by software from the paper's tables and supplementary files (Rummagene). Names were converted to human gene symbols, whatever the organism studied; row order is not kept.

Column: JIR2016-9720912.nxml--IHC_marker
Genes (5): CD163, MRC1, CD40, CD68, MSR1
